Gene lists read by software from the paper's tables and supplementary files (Rummagene). Names were converted to human gene symbols, whatever the organism studied; row order is not kept.

Genes (19): ALDH3B2, ALDH4A1, ALDH18A1, ALDH3A1, ALDH6A1, ALDH1L1, ALDH8A1, ALDH5A1, ALDH9A1, ALDH7A1, ALDH1A2, ALDH1B1, ALDH1A1, ALDH16A1, ALDH3A2, ALDH1A3, ALDH1L2, ALDH2, ALDH3B1
Column: 41598_2020_Article_57758.nxml--HPV16_p53WT
Caption: Since HPV**1**  Select ALDH isoforms are prognostic biomarkers in HPV16+/p53WT HNSCCALDH1A1ALDH1A2ALDH1A3ALDH1B1ALDH1L1ALDH1L2ALDH2ALDH3A1ALDH3A2ALDH3B1ALDH3B2ALDH4A1ALDH5A1ALDH6A1ALDH7A1ALDH8A1ALDH9A1ALDH16A1ALDH18A1

Paper: PMC6978341
